Paper: PMC11922535
Gene lists read by software from the paper's tables and supplementary files (Rummagene). Names were converted to human gene symbols, whatever the organism studied; row order is not kept.

Column: v1.xml-TABLE_II-Patient_ID
Genes (9): RIT1, SOS2, RAF1, KRAS, LZTR1, BRAF, NRAS, PTPN11, SOS1
